Paper: PMC12622456
Source: Rummagene, which extracts columns of genes from supplementary tables. Genes are given as human symbols even where the study used another organism, and not in the table's order.

Column: ADVS-12-e00585-s004.xlsx-Clusters-clusterName
Genes (11): C9 SUPT20H C12orf57 C6 C3 C7 BBS9 C4A C5 PLAC8 C2

Column: ADVS-12-e00585-s008.xlsx-Terms_cluster_statistics-clusterName
Genes (8): C4A C6 C5 C3 C12orf57 C9 C2 C7
